Gene lists read by software from the paper's tables and supplementary files (Rummagene). Names were converted to human gene symbols, whatever the organism studied; row order is not kept.

Genes (1337): A2M, AASS, ABCA1, ABCA5, ABCA6, ABHD17A, ABHD3, ABHD5, ABTB1, ACAP1, ACE2, ACP3, ACP6, ACRBP, ACSL1, ACSL4, ACSL5, ACTB, ADAM10, ADAM12, ADAM23, ADAM8, ADAMTS1, ADAMTS6, ADAMTS9, ADAP1, ADAP2, ADCY7, ADGRE1, ADGRE3, ADGRE5, ADGRG3, ADIPOR1, ADRB2, AGO2, AIF1, AIM2, AJUBA, AK4, AKAP10, AKAP9, AKNA, ALAD, ALAS2, ALDH18A1, ALDH1A3, ALDH1L2, ALOX5AP, ALPK2, AMIGO2, ANGPT2, ANK3, ANKRD22, ANKRD28, ANKRD44, ANKRD46, ANPEP, ANTXR1, ANXA1, ANXA3, AP1S2, APBB1IP, APOA1, APPL2, AQP9, AR, ARAP3, ARFGEF1, ARG1, ARG2, ARHGAP18, ARHGAP25, ARHGAP26, ARHGAP30, ARHGAP42, ARHGAP45, ARHGAP5, ARHGAP9, ARHGDIB, ARID1A, ARL4C, ARL6, ARRB1, ASAH1, ASAP1, ASCC2, ASPH, ASS1, ATAD2, ATG16L2, ATM, ATP2C1, ATXN7, B3GNT5, B3GNT7, B4GALT1, BACH1, BAG1, BANK1, BASP1, BAZ1A, BBX, BCL10, BCL11B, BCL2, BCL6, BEND5, BEND6, BEX5, BICC1, BICD1, BID, BIN2, BIVM, BMP6, BMPR1A, BPNT1, BST1, BTC, BTG1, BTG2, BTK, BUB1, C1QA, C1S, C1orf162, C3AR1, C5AR1, C5orf24, C6orf132, C9orf72, CA1, CA2, CA4, CAB39, CACHD1, CACNA2D1, CADM1, CALML4, CALR, CAMTA1, CAP2, CAPG, CAPZA2, CAPZB, CARD10, CARD16, CASP1, CASP5, CAT, CAVIN2, CBX5, CCDC34, CCDC80, CCDC85A, CCDC88C, CCL2, CCL4, CCL5, CCN2, CCN5, CCNG2, CCNL1, CCR1, CCR2, CCR5, CD14, CD163, CD1C, CD2, CD300A, CD300LF, CD33, CD36, CD3D, CD4, CD44, CD46, CD48, CD52, CD53, CD74, CD84, CD8A, CD93, CD99, CDA, CDC42BPA, CDC42EP3, CDC42SE2, CDH11, CDK1, CDK2AP2, CDK5RAP2, CDK8, CDKN2B, CDV3, CEBPB, CEBPD, CELF2, CELF5, CEMIP, CENPV, CEP41, CEP83, CETN3, CFAP20DC, CFD, CFI, CFL1, CFLAR, CFP, CHD4, CHD9, CHI3L1, CHIC2, CHL1, CHMP4B, CHN1, CHST11, CHST15, CHST2, CIB4, CITED1, CITED2, CKAP4, CLCN3, CLEC2B, CLEC4A, CLEC4E, CLEC7A, CLIC2, CLMP, CLPTM1, CLTA, CMPK2, CMTM2, CNIH1, CNIH4, CNOT9, CNPY3, COL10A1, COL13A1, COL15A1, COL1A1, COL21A1, COL5A1, COLEC12, CORO1A, COX15, CPM, CPPED1, CPVL, CR1, CRACR2A, CREB5, CRIM1, CRIP1, CRISPLD2, CRK, CRLF3, CSE1L, CSF1R, CSF2RB, CSF3R, CSNK1A1, CSPG5, CST3, CST7, CSTA, CTHRC1, CTNNA3, CTSB, CTSC, CTSH, CTSS, CTSW, CUL4B, CX3CR1, CXCL16, CXCL2, CXCL3, CXCR1, CXCR2, CXCR4, CXXC5, CYB5R4, CYBA, CYBB, CYP19A1, CYRIA, CYRIB, CYSLTR1, CYTH1, CYTH4, CYTIP, DAAM1, DAB2, DACH1, DACT1, DAPK1, DAPP1, DCAF10, DCAF12L1, DCAF12L2, DCBLD1, DCLK1, DCUN1D1, DDAH1, DDX17, DEF6, DENND1C, DENND2B, DENND2D, DENND3, DEPP1, DHRS2, DIAPH1, DNAJB1, DNAJC15, DNER, DOCK11, DOCK4, DOCK5, DOCK8, DOK3, DOK5, DPF3, DPH5, DPY19L2, DPY19L4, DPYD, DPYSL4, DSP, DTNA, DUSP2, DUSP6, DYNC1H1, DZIP3, E2F7, EAF2, EDIL3, EDNRA, EGR1, EGR2, EIF1, EIF4G1, ELAVL1, ELMO1, EMB, EMILIN2, EMP1, EMP3, ENAH, ENC1, ENG, ENO2, ENPP1, ENTPD1, EPB41L1, EPB41L4B, EPB42, EPDR1, EPHA2, EPHA4, EPHA5, EPPK1, EPSTI1, EPYC, ERAP2, EREG, ERGIC2, ERMP1, ETHE1, ETS1, ETS2, ETV6, EVI2A, EVI2B, EWSR1, EXT1, EZH2, EZR, F13A1, FABP3, FABP5, FAM117A, FAM13C, FAM162A, FAM20A, FAM20C, FAM78A, FANK1, FAR2, FAS, FAT4, FBN1, FBP1, FBXO32, FBXO6, FCER1G, FCGR2B, FCGR2C, FCGR3B, FCMR, FCN1, FCRL3, FEN1, FERMT2, FERMT3, FES, FGD2, FGD3, FGF12, FGFBP2, FGG, FGL2, FGR, FIGNL1, FKBP11, FKBP14, FKBP1A, FKBP5, FLI1, FLNA, FLVCR1, FLVCR2, FN1, FOS, FOXC1, FOXL2, FOXP2, FPR1, FPR2, FPR3, FRAT1, FRAT2, FRMD5, FRMD6, FSCN1, FST, FXYD5, FYB1, FZD3, FZD5, G2E3, GAB1, GAB3, GADD45B, GALNT1, GALNT17, GALNT18, GANAB, GAP43, GAS1, GAS7, GATA3, GBP1, GCA, GCH1, GCNA, GCNT2, GDE1, GFPT1, GGTA1, GIMAP1, GIMAP2, GIMAP4, GIMAP6, GIMAP7, GIMAP8, GIT2, GK, GLIPR2, GLIS2, GLRB, GLS, GLT1D1, GLUL, GMFG, GMNN, GNAS, GNG12, GNG2, GNLY, GOLM1, GOPC, GPCPD1, GPNMB, GPR158, GPR18, GPR34, GPR84, GPRC5B, GPSM3, GPX8, GRB10, GREM1, GRN, GSPT1, GSTA3, GUCY1A2, GXYLT2, GYPC, GZMH, GZMK, HACD2, HACD4, HAPLN1, HAPSTR1, HAVCR2, HBD, HBEGF, HBM, HBQ1, HCAR3, HCK, HCLS1, HCST, HECA, HERPUD2, HGF, HHEX, HIGD1A, HILPDA, HK2, HLA-DMA, HLA-DMB, HLA-DPA1, HLA-DPB1, HLA-DQA1, HLA-DQB1, HLA-DRA, HLA-E, HLX, HMCN1, HMGA2, HMGCS1, HMOX1, HOXC6, HPGD, HPS3, HPSE, HS3ST1, HS3ST3A1, HS3ST3B1, HS6ST2, HSDL1, HSPA4, HSPA6, HTR7, HTRA1, HVCN1, HYCC2, ICAM1, ICAM3, ID2, ID4, IER2, IFI44L, IFIT1, IFIT2, IFIT3, IFITM1, IFNGR1, IFRD1, IGDCC4, IGFBP2, IGFBP3, IGFBP5, IKZF1, IL10RB, IL12RB1, IL13RA1, IL16, IL17RD, IL18, IL18RAP, IL1B, IL1R2, IL1RN, IL2RB, IL2RG, IMMP1L, IMPA2, INHBA, INPP5D, INSIG2, INSR, INTS13, IPCEF1, IQGAP2, IRAG1, IRAG2, IRAK3, IRF1, IRF7, IRF8, IRF9, IRS1, IRS2, ISG15, ISG20, ITGA1, ITGAM, ITGAX, ITGB2, ITK, ITPRID2, ITPRIP, JAK1, JAK3, JAML, JUN, JUNB, KATNAL1, KBTBD6, KCNAB2, KCNE3, KCNJ15, KCNJ2, KCNK3, KCNMA1, KCNT2, KDELR3, KIAA1217, KITLG, KLF2, KLF3, KLF4, KLF6, KLF9, KLHL13, KLHL3, KLHL42, KLRF1, KMO, KRABD5, KRIT1, KRT23, KRT80, KYNU, LAIR1, LAMP1, LAMTOR1, LAPTM4B, LAPTM5, LARP6, LAYN, LCK, LCP1, LCP2, LCT, LEF1, LGALS2, LGALS3, LGALS9, LGMN, LGR4, LHCGR, LILRA1, LILRA2, LILRA6, LILRB1, LILRB2, LILRB3, LIMA1, LIMD1, LIN7A, LIPG, LITAF, LMO2, LMO7, LOX, LOXL2, LPAR6, LPCAT2, LPP, LPXN, LRBA, LRCH2, LRG1, LRIG2, LRP11, LRP12, LRP6, LRRC1, LRRC8B, LRRFIP1, LSP1, LST1, LTB, LTB4R, LTBP1, LUZP1, LXN, LY86, LY96, LYL1, LYN, LYSMD2, LYST, LYVE1, LYZ, MAFB, MAGI1, MAK, MAL, MAN1A1, MANSC1, MAP3K1, MAP3K8, MAP4K3, MAP7D2, MAPK1, MAPK14, MAPK8, MARCHF1, MARCHF3, MARCO, MASP1, MAST3, MAST4, MB, MBLAC2, MBNL1, MBNL3, MBP, MCAM, MCEMP1, MCL1, MCTP1, MCTP2, ME1, ME2, MED13L, MED30, MEGF10, MELK, MELTF, MERTK, METAP2, METRNL, MFAP3L, MFNG, MGLL, MICB, MID1IP1, MKLN1, MKNK2, MLEC, MLKL, MLLT11, MME, MMP10, MMP25, MMP9, MND1, MOB3A, MOB3B, MPEG1, MPP1, MPPED2, MPZL3, MRAP, MRC1, MS4A4A, MS4A6A, MS4A7, MSR1, MSRB1, MSRB3, MX1, MX2, MXD1, MXRA5, MYADM, MYD88, MYH10, MYL12A, MYLIP, MYLK, MYO10, MYO1F, MYO1G, MYO5B, MYO6, MYO9B, NAIP, NAMPT, NAP1L2, NAP1L5, NAV1, NBEA, NCALD, NCF2, NCKAP1L, NDFIP2, NDP, NDUFS1, NEBL, NEK1, NEXN, NFIB, NFKBIA, NFKBIZ, NHS, NIBAN1, NIM1K, NIN, NKG7, NLRP3, NNMT, NOD2, NOSTRIN, NOTCH1, NPEPPS, NPL, NPR3, NPY1R, NR2F2, NR3C1, NR4A1, NR4A2, NRBF2, NRGN, NRIP3, NRK, NRP2, NRROS, NRXN3, NT5DC1, NT5E, NTAN1, NTN4, NTS, NUAK1, NUCKS1, OAS1, OAS2, OASL, OCA2, OGDH, OGFRL1, OLFML2B, OSM, OTUD1, OTULINL, P2RX5, P2RY13, P2RY14, P2RY8, P3H2, P3H4, P4HA2, PAICS, PAK2, PALLD, PANK1, PAPPA, PAQR5, PARD3B, PARVG, PCDH17, PCGF5, PDE4A, PDE4B, PDGFC, PDIK1L, PDK4, PDZK1, PEA15, PECAM1, PELI1, PEX13, PF4, PFN1, PGBD5, PGGHG, PHGDH, PICALM, PIEZO2, PIGK, PIK3AP1, PIK3CD, PIK3CG, PIK3R5, PILRA, PITPNC1, PKIA, PLA2G4A, PLA2G7, PLAC8, PLAU, PLAUR, PLBD1, PLCG2, PLCL2, PLEK, PLEKHO1, PLEKHO2, PLOD2, PLP1, PLS3, PLXDC2, POFUT4, POGLUT2, POU2F2, PPBP, PPDPF, PPFIBP1, PPFIBP2, PPM1H, PPM1L, PPP1R11, PPP1R12B, PPP1R14C, PPP1R15A, PPP1R18, PPP1R3C, PPP2R5C, PRAM1, PRDM1, PRELID2, PRELID3B, PREPL, PREX1, PRF1, PRKAA2, PRKCA, PRKCB, PRKCD, PRSS35, PSAT1, PSD3, PSME4, PTAFR, PTGER4, PTGIS, PTGR1, PTGS1, PTGS2, PTHLH, PTPN6, PTPRC, PTPRD, PTPRE, PTPRG, PTPRJ, PYCARD, PYGL, R3HDM4, RAB11FIP1, RAB27B, RAB29, RAB30, RAB37, RAB3B, RAB3D, RAB5C, RAB9B, RAC1, RAC2, RARA, RASGRP1, RASGRP2, RASSF2, RASSF3, RASSF4, RASSF5, RBFOX2, RBM47, RBMS1, RBP7, RCSD1, RDH11, RDH13, RDX, REEP1, REL, RFTN1, RGN, RGS1, RGS10, RGS18, RGS19, RGS2, RGS4, RGS5, RHBDD2, RHOA, RHOB, RHOBTB3, RHOG, RHOQ, RHOU, RIF1, RIGI, RILPL2, RIMS2, RIN3, RIOK3, RIPK2, RIPOR2, RMDN2, RNASE2, RNASE6, RNASET2, RNF128, RNF13, RNF130, RNF144B, RNF149, RNF182, RNF19B, ROBO1, RORB, RPS6KA1, RPS6KA6, RRAD, RSAD2, RSF1, RTN1, RUBCNL, RUNX2, RUNX3, RWDD2B, RXRA, RXYLT1, RYR3, S100A10, S100A11, S100A12, S100A2, S100A4, S100A9, S100P, SAMD3, SAMD9, SAMD9L, SAMHD1, SAMSN1, SART3, SASH3, SAT1, SATB1, SCAMP1, SCARB1, SCD5, SCG2, SCN9A, SCO2, SEC14L2, SEC24A, SEC63, SECTM1, SELENBP1, SELENOT, SELL, SELPLG, SEMA4A, SEMA4D, SEMA6D, SEPTIN6, SEPTIN7, SERINC5, SERPINA1, SERPINA5, SERPINB9, SERPINF1, SERPINI1, SESN3, SF3A1, SFMBT2, SFRP1, SFRP4, SGPP1, SH3BGRL3, SH3BP4, SH3RF1, SH3TC1, SHB, SIGLEC1, SIGLEC10, SIGLEC11, SIGLEC5, SIGLEC7, SIKE1, SIRPA, SKAP2, SKIL, SLA, SLAMF8, SLC11A1, SLC12A6, SLC15A3, SLC16A1, SLC16A6, SLC1A1, SLC1A3, SLC1A4, SLC22A15, SLC22A4, SLC25A36, SLC25A37, SLC25A39, SLC28A3, SLC2A3, SLC39A8, SLC44A3, SLC44A5, SLC4A1, SLC6A6, SLC7A11, SLC7A7, SLC8A1, SLCO2B1, SLFN11, SLITRK4, SMAD1, SMAD5, SMAD9, SMAP2, SMARCA1, SMC3, SMC6, SMCHD1, SMYD3, SNCA, SNN, SNRK, SNX10, SOCS3, SOD2, SORL1, SP110, SPAG9, SPARC, SPATA13, SPATS2, SPIDR, SPP1, SPRY2, SPTLC2, SQOR, SRGN, SRP54, SRSF4, SSH2, ST6GAL1, ST6GAL2, STAB1, STAT1, STAT4, STAU2, STC1, STC2, STEAP4, STING1, STK10, STK17B, STK26, STK4, STK40, STX11, STXBP1, STXBP2, STYK1, SYK, SYNE2, SYNM, SYNPO, SYNPO2, TAB3, TAGAP, TAL1, TBC1D10C, TBC1D16, TBC1D8, TBC1D8B, TCEA3, TCEAL2, TCEAL7, TCIRG1, TENT5C, TFEB, TGFA, TGFB1, TGFBI, TGFBR2, TGIF1, TGM2, TGOLN2, THAP6, THBD, THBS4, THEMIS2, THRAP3, TIAM1, TIAM2, TIGD2, TIMM21, TIMP3, TIPE3, TIPRL, TKT, TLCD3A, TLCD4, TLN1, TLR1, TLR2, TLR4, TLR5, TLR8, TM4SF1, TM6SF1, TMC6, TMC8, TMED4, TMED8, TMEM108, TMEM140, TMEM14A, TMEM150C, TMEM154, TMEM165, TMEM263, TMEM37, TMEM45A, TMEM47, TMEM97, TMTC3, TNC, TNFAIP2, TNFAIP3, TNFAIP6, TNFAIP8, TNFRSF10C, TNFRSF1B, TNFRSF21, TNFSF10, TNFSF11, TNFSF13B, TNFSF4, TNKS, TNS1, TPD52, TPD52L1, TPP1, TRAF3IP3, TRAPPC1, TREM1, TRIB1, TRIM13, TRIM2, TRIM22, TRO, TSC22D3, TSHZ2, TSPAN2, TSPAN7, TUB, TUBA4A, TUBB1, TUT7, TVP23A, TXNIP, TYMP, TYMS, TYROBP, U2AF1, UBA1, UBALD2, UBE2D1, UBE2D3, UBE3B, UCP2, ULBP2, USP16, USP32, USP35, USP46, VAMP8, VASH2, VAV3, VCAN, VEZT, VLDLR, VNN1, VNN2, VSIG4, VSIR, WAC, WASF3, WASHC2C, WASL, WDFY2, WFDC10B, WFDC3, WIF1, WIPF1, WLS, WNK3, XAF1, XIAP, XK, XYLT1, YIPF5, YME1L1, YPEL3, YTHDF3, YWHAH, YWHAZ, ZBTB20, ZC3HAV1L, ZFAND5, ZFP36, ZFP36L1, ZFP36L2, ZFYVE16, ZMAT3, ZMYM3, ZNF12, ZNF207, ZNF394, ZNF430, ZNF431, ZNF467, ZNF541, ZNF652, ZNF682, ZNF70, ZNF711, ZNF813, ZNF84, ZNRF1, ZYX
Column: pone.0168875.s003.xlsx-PCOS-specific_DEGs-Symbol
Caption: gene-specific primers and SYBR Green I Master mix (Roche). Gene-specific primers are listed in **S1 Table**  The list of differentially expressed genes.PCOS-specific DEGs, Common DEGs and Control-specific DEGs were given in 3 independent sheets. Each sheet includes the p-value, fold change and annotation of each DEG.(XLSX)  Click here for additional data file

Genes (18): ALOX5, ATRNL1, CD24, EGR3, EGR4, FOSB, HBB, HPCAL4, IL6R, LIMCH1, MARCHF2, MNDA, NPY2R, RGCC, S100A8, SLC26A2, SLCO2A1, TSPAN12
Column: pone.0168875.s003.xlsx-Common_DEGs-Symbol

Genes (14): ATF3, DIRAS3, DNM3, EPHB1, FOXG1, GAL, HIVEP3, IL7R, MT1M, PLA2G5, RYR2, SPOCD1, TMEM132C, TSPAN8
Column: pone.0168875.s003.xlsx-Normal-specific_DEGs-Symbol

Genes (9): ACTB, FOS, FZD3, INSR, JUNB, MAPK1, MAPK14, PTPRC, RUNX2
Column: pone.0168875.s004.xlsx-Gene_Specific_Primers-Gene
Caption: with a minimum 4-fold change (p<0.001). DEG lists for each group are given in **S2 Table**  The list and the sequences of the primers used in the validation study.(XLSX)  Click here for additional data file

Paper: PMC5173369
